Paper: PMC8046804 (part 7 of 8)
Gene lists read by software from the paper's tables and supplementary files (Rummagene). Names were converted to human gene symbols, whatever the organism studied; row order is not kept.

Column: 41467_2021_22478_MOESM11_ESM.xlsx-Amp_Caucasian-TCGA-Unnamed_20
Caption: by DNA copy-number alterations at focal level were the amplifications of ERBB2 (17q17q12), WHSC1L1 (**8**)  Supplementary Data 8
Genes (8): VSTM2B, UQCRFS1, PLEKHF1, C19orf12, POP4, URI1, ZNF536, CCNE1

Column: 41467_2021_22478_MOESM11_ESM.xlsx-Amp_Caucasian-TCGA-Unnamed_21
Caption: by DNA copy-number alterations at focal level were the amplifications of ERBB2 (17q17q12), WHSC1L1 (**8**)  Supplementary Data 8
Genes (106): ZNF667, DUXA, EPN1, ZNF274, ZNF419, PPP1R12C, GP6, ZNF587, ZNF773, ZNF835, UBE2S, ZNF814, ZSCAN1, DNAAF3, SHISA7, U2AF2, USP29, ZNF548, ZNF256, ZIM2, NLRP9, ZNF543, ZNF776, ZNF628, ZNF135, TNNI3, ZNF582, ZNF71, ZNF587B, CCDC106, ZNF784, ZNF583, ZNF606, ZNF865, ZNF772, RFPL4A, GALP, BRSK1, ZNF134, VN1R1, ZNF329, NLRP13, ZNF552, SSC5D, TMEM150B, ZSCAN18, ZNF544, ZNF417, ZNF586, NLRP4, SBK2, ZNF17, ISOC2, GARIN5B, ZNF671, ZNF304, ZNF549, ZNF264, ZNF787, ZNF470, IL11, PTPRH, ZNF579, ZSCAN5A, ZNF580, ZNF530, PPP6R1, ZNF749, KMT5C, FIZ1, ZNF154, PEG3, ZNF524, TNNT1, ZNF418, SBK3, C19orf18, ZNF551, ZIK1, TMEM190, ZNF471, ZNF547, EPS8L1, NLRP5, ZNF444, SYT5, AURKC, COX6B2, ZSCAN4, ZNF805, TMEM238, ZFP28, ZNF416, NLRP8, NAT14, ZSCAN5B, RPL28, ZNF550, ZIM3, HSPBP1, TMEM86B, ZNF581, RDH13, ZNF460, ZNF211, NLRP11

Column: 41467_2021_22478_MOESM11_ESM.xlsx-Amp_Caucasian-TCGA-Unnamed_22
Caption: by DNA copy-number alterations at focal level were the amplifications of ERBB2 (17q17q12), WHSC1L1 (**8**)  Supplementary Data 8
Genes (9): DEK, ID4, SOX4, HDGFL1, RNF144B, E2F3, PRL, CDKAL1, MBOAT1

Column: 41467_2021_22478_MOESM11_ESM.xlsx-Amp_Caucasian-TCGA-Unnamed_23
Caption: by DNA copy-number alterations at focal level were the amplifications of ERBB2 (17q17q12), WHSC1L1 (**8**)  Supplementary Data 8
Genes (13): SH3BP5, FGD5, COLQ, CAPN7, FAM194C, RBSN, EAF1, METTL6, NR2C2, GRIP2, MRPS25, CCDC174, SLC6A6

Column: 41467_2021_22478_MOESM11_ESM.xlsx-Amp_Caucasian-TCGA-Unnamed_25
Caption: by DNA copy-number alterations at focal level were the amplifications of ERBB2 (17q17q12), WHSC1L1 (**8**)  Supplementary Data 8
Genes (14): PPBP, CXCL1, AFP, CXCL5, CXCL6, RASSF6, AFM, CXCL8, ALB, PF4, PF4V1, ADAMTS3, COX18, ANKRD17

Column: 41467_2021_22478_MOESM11_ESM.xlsx-Amp_Caucasian-TCGA-Unnamed_26
Caption: by DNA copy-number alterations at focal level were the amplifications of ERBB2 (17q17q12), WHSC1L1 (**8**)  Supplementary Data 8
Genes (11): PHKG1, PSPH, CHCHD2, NIPSNAP2, SUMF2, ZNF713, MRPS17, LANCL2, CCT6A, EGFR, VOPP1

Column: 41467_2021_22478_MOESM11_ESM.xlsx-Amp_Caucasian-TCGA-Unnamed_27
Caption: by DNA copy-number alterations at focal level were the amplifications of ERBB2 (17q17q12), WHSC1L1 (**8**)  Supplementary Data 8
Genes (7): SIAH1, ABCC11, PHKB, ABCC12, LONP2, N4BP1, ITFG1

Column: 41467_2021_22478_MOESM11_ESM.xlsx-Amp_Caucasian-TCGA-Unnamed_28
Caption: by DNA copy-number alterations at focal level were the amplifications of ERBB2 (17q17q12), WHSC1L1 (**8**)  Supplementary Data 8
Genes (15): FBH1, CALML5, UCN3, TASOR2, NET1, PFKFB3, RBM17, IL2RA, GDI2, ASB13, ANKRD16, CALML3, TUBAL3, AKR1C4, IL15RA

Column: 41467_2021_22478_MOESM11_ESM.xlsx-Amp_Caucasian-TCGA-Unnamed_29
Caption: by DNA copy-number alterations at focal level were the amplifications of ERBB2 (17q17q12), WHSC1L1 (**8**)  Supplementary Data 8
Genes (85): ATP4B, CARS2, ADPRHL1, ABCC4, BIVM, IRS2, ANKRD10, SOX1, RAP2A, CHAMP1, MYO16, TUBGCP3, TFDP1, BIVM-ERCC5, ARHGEF7, FARP1, METTL21C, CUL4A, GPR183, LIG4, SLC10A2, NAXD, F10, ITGBL1, UGGT2, DAOA, GPR18, CDC16, EFNB2, TMEM255B, SLC9D1, GRK1, TEX29, TPP2, TMTC4, PCCA, SLC15A1, STK24, UPF3A, GGACT, MCF2L, GRTP1, GPC6, CLYBL, ING1, COL4A2, HS6ST3, ERCC5, ZIC5, DCT, DZIP1, POGLUT2, GPC5, SPACA7, TNFSF13B, RASA3, NALF1, RNF113B, CLDN10, ABHD13, RAB20, SOX21, TGDS, DNAJC3, PROZ, FGF14, MBNL2, IPO5, TEX30, ATP11A, ZIC2, UBAC2, F7, PCID2, NALCN, GAS6, DOCK9, TM9SF2, DCUN1D2, LAMP1, COL4A1, LRTM3, GPR180, ARGLU1, OXGR1

Column: 41467_2021_22478_MOESM11_ESM.xlsx-Amp_Caucasian-TCGA-Unnamed_30
Caption: by DNA copy-number alterations at focal level were the amplifications of ERBB2 (17q17q12), WHSC1L1 (**8**)  Supplementary Data 8
Genes (37): RALGAPA1, STRN3, DTD2, EGLN3, SRP54, HECTD1, PPP2R3C, NKX2-8, HEATR5A, AP4S1, SNX6, PRORP, SLC25A21, CFL2, EAPP, AKAP6, NPAS3, NFKBIA, NKX2-1, G2E3, CLEC14A, SSTR1, NUBPL, COCH, SPTSSA, PAX9, BAZ1A, BRMS1L, PSMA6, SCFD1, ARHGAP5, FAM177A1, INSM2, MBIP, GPR33, MIPOL1, FOXA1

Column: 41467_2021_22478_MOESM11_ESM.xlsx-Amp_Caucasian-TCGA-Unnamed_31
Caption: by DNA copy-number alterations at focal level were the amplifications of ERBB2 (17q17q12), WHSC1L1 (**8**)  Supplementary Data 8
Genes (89): SQSTM1, BTNL9, RMND5B, ZFP62, EIF4E1B, UIMC1, MRNIP, HNRNPH1, SLC34A1, MXD3, TRIM7, GPRIN1, MGAT4B, GRM6, FGFR4, CNOT6, ZNF346, ZNF354B, SCGB3A1, CBY3, TSPAN17, GMCL2, NHP2, RASGEF1C, RNF130, F12, DDX41, PROP1, FLT4, CPLX2, RACK1, CDHR2, CLTB, CANX, TMED9, ZFP2, ADAMTS2, BTNL3, ZNF354C, FAF2, PFN3, MGAT1, OR4F16, HRH2, CLK4, NOP16, DBN1, NSD1, HNRNPAB, ZNF879, PRR7, HIGD2A, OR2Y1, UNC5A, OR4F29, RNF44, TRIM41, TBC1D9B, PHYKPL, GRK6, OR4F3, ARL10, ZNF354A, SFXN1, B4GALT7, N4BP3, RGS14, PRELID1, FAM193B, PDLIM7, SIMC1, MAML1, MAPK9, COL23A1, LMAN2, RAB24, SNCB, LTC4S, BTNL8, OR2V2, FAM153A, THOC3, RUFY1, TRIM52, GFPT2, HK3, KIAA1191, ZNF454, DOK3

Column: 41467_2021_22478_MOESM11_ESM.xlsx-Amp_Caucasian-TCGA-Unnamed_32
Caption: by DNA copy-number alterations at focal level were the amplifications of ERBB2 (17q17q12), WHSC1L1 (**8**)  Supplementary Data 8
Genes (48): C12orf71, SSPN, SINHCAF, CAPRIN2, DDX11, REP15, CPNE8, ETFRF1, TMTC1, DNAI7, FAR2, DENND5B, INTS13, FGD4, ITPR2, BMAL2, YARS2, KLHL42, FGFR1OP2, TM7SF3, ERGIC2, BCAT1, H3-5, OVCH1, RESF1, SYT10, BHLHE41, LMNTD1, ALG10, MED21, MRPS35, SMCO2, PKP2, IPO8, AMN1, KRAS, IRAG2, TSPAN11, ALG10B, STK38L, MANSC4, DNM1L, ETFBKMT, PPFIBP1, BICD1, PTHLH, CCDC91, RASSF8

Column: 41467_2021_22478_MOESM11_ESM.xlsx-Amp_Caucasian-TCGA-Unnamed_33
Caption: by DNA copy-number alterations at focal level were the amplifications of ERBB2 (17q17q12), WHSC1L1 (**8**)  Supplementary Data 8
Genes (7): AKAP8, NOTCH3, RASAL3, WIZ, AKAP8L, EPHX3, BRD4

Column: 41467_2021_22478_MOESM11_ESM.xlsx-Amp_Caucasian-TCGA-Unnamed_34
Caption: by DNA copy-number alterations at focal level were the amplifications of ERBB2 (17q17q12), WHSC1L1 (**8**)  Supplementary Data 8
Genes (15): FBXL14, WNK1, LRTM2, ERC1, KDM5A, ADIPOR2, CCDC77, IQSEC3, SLC6A12, SLC6A13, RAD52, WNT5B, B4GALNT3, CACNA2D4, NINJ2

Column: 41467_2021_22478_MOESM11_ESM.xlsx-Del_Caucasian-TCGA-Unnamed_1
Caption: by DNA copy-number alterations at focal level were the amplifications of ERBB2 (17q17q12), WHSC1L1 (**8**)  Supplementary Data 8
Genes (81): MICOS10-NBL1, TMEM51, AKR7A3, AGMAT, MUL1, RCC2, RNF186, EFHD2, EPHA2, HSPB7, SRARP, UQCRHL, NECAP2, HP1BP3, ARHGEF10L, FAM43B, PLA2G2A, PLA2G5, PLA2G2C, MRTO4, CLCNKA, AKR7A2, FAM131C, NBL1, CDA, TAS1R2, TMCO4, SLC25A34, CELA2A, SPEN, CPLANE2, NBPF1, SPATA21, CAMK2N1, PADI4, CAPZB, CTRC, SLC66A1, VWA5B1, FBLIM1, DNAJC16, PADI2, PLA2G2E, OTUD3, IFFO2, PLA2G2D, ARHGEF19, CELA2B, UBXN10, KAZN, DDOST, CLCNKB, MFAP2, PLEKHM2, EMC1, SDHB, DDI2, PADI1, ZBTB17, PINK1, TMEM82, AKR7L, FHAD1, PAX7, KLHDC7A, CROCC, PADI6, UBR4, KIF17, PLA2G2F, MICOS10, SZRD1, PADI3, IGSF21, CASP9, HTR6, ALDH4A1, ATP13A2, SH2D5, ACTL8, FBXO42

Column: 41467_2021_22478_MOESM11_ESM.xlsx-Del_Caucasian-TCGA-Unnamed_2
Caption: by DNA copy-number alterations at focal level were the amplifications of ERBB2 (17q17q12), WHSC1L1 (**8**)  Supplementary Data 8
Genes (27): MBD3, CIRBP, TCF3, ONECUT3, RPS15, EFNA2, NDUFS7, MIDN, GAMT, DAZAP1, GPX4, KLF16, REXO1, MEX3D, SBNO2, C19orf25, ATP8B3, STK11, APC2, CBARP, REEP6, ATP5F1D, PLK5, UQCR11, ADAMTSL5, PCSK4, FAM174C

Column: 41467_2021_22478_MOESM11_ESM.xlsx-Del_Caucasian-TCGA-Unnamed_5
Caption: by DNA copy-number alterations at focal level were the amplifications of ERBB2 (17q17q12), WHSC1L1 (**8**)  Supplementary Data 8
Genes (176): MAPKAPK3, HESX1, FAM3D, PTPRG, GMPPB, CAMP, ABHD14B, MAP4, UQCRC1, ITIH3, GNAT1, IHO1, NCKIPSD, RAD54L2, GLT8D1, TLR9, SEMA3B, ALAS1, AMIGO3, PXK, TMA7, DCP1A, DENND6A, TWF2, CACNA2D2, QRICH1, PHF7, UQCC5, SEMA3G, FBXW12, LRTM1, PRKAR2A, CACNA1D, CDHR4, DOCK3, WDR6, CSPG5, ARF4, POC1A, SEMA3F, RBM15B, CDC25A, LAMB2, RASSF1, DUSP7, MANF, PBRM1, IMPDH2, PFKFB4, TUSC2, FEZF2, DAG1, RRP9, TREX1, SLC38A3, ERC2, IQCF2, CCDC51, RBM5, SPINK8, PCBP4, ZNF589, TRAIP, CYB561D2, IP6K1, IL17RD, DALRD3, PARP3, NT5DC2, APPL1, STIMATE-MUSTN1, SPCS1, RPP14, CELSR3, P4HTM, BAP1, ACTR8, CEP15, IQCF3, CADPS, DCAF1, SHISA5, SLC25A20, ABHD14A, WNT5A, USP19, PDHB, CCDC71, TNNC1, ASB14, GNAI2, ITIH1, HYAL1, SMARCC1, WDR82, RNF123, IL17RB, HYAL2, DNAH1, CCDC66, NME6, DHX30, CACNA2D3, GPX1, ACY1, NPRL2, ATRIP, PRKCD, IQCF6, C3orf18, CHDH, PPM1M, CISH, ABHD6, UCN2, RFT1, PDE12, FHIT, LSMEM2, SPATA12, STIMATE, ARIH2, IFRD2, RHOA, ACOX2, ARHGEF3, NISCH, MON1A, TASOR, TCTA, KCTD6, MST1, KLHDC8B, MUSTN1, HEMK1, NICN1, DNAH12, IQCF5, MST1R, INKA1, TEX264, GNL3, HYAL3, NDUFAF3, SLMAP, FAM107A, PLXNB1, NEK4, SLC26A6, USP4, ABHD14A-ACY1, SFMBT1, GPR62, IQCF1, BSN, SELENOK, C3orf62, TMEM115, APEH, TMEM89, STAB1, ITIH4, ZMYND10, DNASE1L3, COL7A1, GLYCTK, CFAP20DC, IP6K2, RBM6, FLNB, RPL29, AMT, CAMKV, GRM2, TKT, UBA7

Column: 41467_2021_22478_MOESM11_ESM.xlsx-Del_Caucasian-TCGA-Unnamed_8
Caption: by DNA copy-number alterations at focal level were the amplifications of ERBB2 (17q17q12), WHSC1L1 (**8**)  Supplementary Data 8
Genes (19): FRMD1, UNC93A, GPR31, ERMARD, DACT2, TTLL2, SMOC2, DLL1, CCR6, PHF10, CEP43, AFDN, C6orf120, FAM120B, DYNLT2, RNASET2, KIF25, WDR27, THBS2

Column: 41467_2021_22478_MOESM11_ESM.xlsx-Del_Caucasian-TCGA-Unnamed_12
Caption: by DNA copy-number alterations at focal level were the amplifications of ERBB2 (17q17q12), WHSC1L1 (**8**)  Supplementary Data 8
Genes (90): CHRNA10, OSBPL5, CD151, IFITM3, ASCL2, NAP1L4, MUC6, SCT, CHID1, KRTAP5-3, NLRP6, ART1, PTDSS2, TNNI2, LSP1, DRD4, MUC2, RIC8A, INS-IGF2, SYT8, MOB2, IFITM1, CIMAP1A, KRTAP5-6, TOLLIP, AP2A2, PKP3, ZNF195, MRGPRE, PGAP2, TH, TRPM5, TMEM80, SLC67A1, IGF2, SLC25A22, IFITM10, GATD1, KRTAP5-5, TSPAN4, PHLDA2, MRPL23, IFITM2, CARS1, DUSP8, NUP98, CDHR5, KRTAP5-4, RNH1, RHOG, STIM1, TSPAN32, CDKN1C, DEAF1, ART5, KRTAP5-1, CD81, HRAS, TNNT3, EPS8L2, MRGPRG, RASSF7, IRF7, BET1L, ANO9, SIRT3, PSMD13, KCNQ1, CTSD, IFITM5, PIDD1, KRTAP5-2, LRRC56, PHRF1, B4GALNT4, INS, LMNTD2, PNPLA2, CEND1, TALDO1, SCGB1C1, PGGHG, C11orf21, CRACR2B, MUC5B, SIGIRR, TSSC4, BRSK2, POLR2L, RPLP2

Column: 41467_2021_22478_MOESM11_ESM.xlsx-Del_Caucasian-TCGA-Unnamed_13
Caption: by DNA copy-number alterations at focal level were the amplifications of ERBB2 (17q17q12), WHSC1L1 (**8**)  Supplementary Data 8
Genes (118): STK25, GAL3ST2, OTOS, HTR2B, ATG16L1, LRRFIP1, UGT1A3, GPR35, D2HGDH, ESPNL, UBE2F, SPP2, ECEL1, GBX2, SP140, COPS9, OR6B2, INPP5D, UGT1A1, DUSP28, NMUR1, ANO7, CHRND, COPS8, SLC16A14, ARL4C, AQP12B, KCNJ13, SP140L, ALPI, SP110, COPS7B, DRC11, MLPH, RBM44, ING5, THAP4, KIF1A, SP100, SNED1, CHRNG, SNORC, SAG, ASB1, GPC1, UGT1A10, ILKAP, PTMA, EFHD1, OR6B3, UGT1A7, SCLY, PDE6D, BOK, NUCLEOLIN, AGAP1, RAB17, UGT1A4, NGEF, KLHL30, UGT1A6, DGKD, TIGD1, PER2, PRR21, ARMC9, GPR55, C2orf72, MAB21L4, HDLBP, TWIST2, CAPN10, PID1, DNER, TRIP12, PRLH, AGXT, B3GNT7, USP40, TEX44, PDCD1, NPPC, ALPP, HDAC4, UGT1A5, ASB18, DTYMK, TRPM8, SH3BP4, PSMD1, HJURP, ANKMY1, IFT54, HES6, PRSS56, FBXO36, PPP1R7, AQP12A, RNPEPL1, SPATA3, GIGYF2, UGT1A9, ACKR3, NDUFA10, ITM2C, NEU2, ATG4B, ALPG, FARP2, MTERF4, COL6A3, NEU4, UGT1A8, EIF4E2, RAMP1, CAB39, PASK, DIS3L2

Column: 41467_2021_22478_MOESM11_ESM.xlsx-Del_Caucasian-TCGA-Unnamed_14
Caption: by DNA copy-number alterations at focal level were the amplifications of ERBB2 (17q17q12), WHSC1L1 (**8**)  Supplementary Data 8
Genes (91): DUSP3, MEOX1, GFAP, ETV4, EFTUD2, COASY, TMEM106A, AOC3, HSPB9, NMT1, ADAM11, IFI35, RPL27, RAB5C, DHX8, KIF18B, GPATCH8, DCAKD, MPP3, RND2, UBTF, G6PC3, BRCA1, CAVIN1, MLX, STAT5A, NKIRAS2, NAGLU, SLC4A1, ASB16, RUNDC1, RAMP2, STAT3, DHX58, G6PC1, TUBG1, ARL4D, PPY, NAGS, CCDC43, GRN, MEIOC, ATP6V0A1, ATXN7L3, RETREG3, HCRT, HROB, WNK4, TUBG2, MPP2, NBR1, GJC1, DNAJC7, DBF4B, LSM12, COA3, BECN1, KCNH4, PSMC3IP, HIGD1B, KAT2A, PYY, VAT1, AOC2, SLC25A39, CNTD1, TMUB2, PSME3, CFAP97D1, STAT5B, VPS25, PLEKHH3, ODAD4, EZH1, ZNF385C, GHDC, AARSD1, CNTNAP1, FZD2, HDAC5, CNP, CD300LG, C1QL1, TMEM101, FAM171A2, RUNDC3A, ITGA2B, DNAAF19, SOST, CCR10, HSD17B1

Column: 41467_2021_22478_MOESM11_ESM.xlsx-Del_Caucasian-TCGA-Unnamed_16
Caption: by DNA copy-number alterations at focal level were the amplifications of ERBB2 (17q17q12), WHSC1L1 (**8**)  Supplementary Data 8
Genes (34): SERPINB9, GMDS, DUSP22, PXDC1, LY86, BPHL, ECI2, F13A1, TUBB2B, WRNIP1, CDYL, RIPK1, PPP1R3G, SLC22A23, FAM217A, RREB1, LYRM4, HUS1B, PSMG4, FAM50B, IRF4, EXOC2, NQO2, FOXC1, SERPINB1, FARS2, NRN1, MYLK4, FOXQ1, RPP40, FOXF2, PRP4K, TUBB2A, SERPINB6

Column: 41467_2021_22478_MOESM11_ESM.xlsx-Del_Caucasian-TCGA-Unnamed_17
Caption: by DNA copy-number alterations at focal level were the amplifications of ERBB2 (17q17q12), WHSC1L1 (**8**)  Supplementary Data 8
Genes (220): UBASH3B, NXPE1, POU2F3, CENATAC, NXPE2, C11orf87, OR10G9, MCAM, CFAP68, APOC3, DDX10, DDX25, PLET1, CUL5, RDX, ATM, BTG4, HEPN1, TTC36, MPZL3, PCSK7, OR6X1, PUS3, UPK2, ZC3H12C, DRC12, ARCN1, HTR3A, RNF26, TIMM8B, OR8D4, SRPRA, CASP4, NPAT, PATE2, MPZL2, ABCG4, CHEK1, CD3E, KMT2A, VPS11, FXYD6, HYLS1, LAYN, C11orf65, APOA4, KBTBD3, DRD2, OR8B12, ARHGAP20, TIRAP, TAGLN, TMPRSS13, BCO2, GRIK4, PHLDB1, CRYAB, PATE3, SIRAL1, MSANTD4, C11orf71, SPA17, TMPRSS4, CDON, CWF19L2, EXPH5, OR8D2, POU2AF3, BSX, MSANTD2, GUCY1A2, DPAGT1, SLC37A2, CASP12, GRAMD1B, CARD16, IFT46, RAB39A, JAML, HMBS, TRIM29, FDX1, H2AX, NLRX1, GRIA4, TLCD5, SC5D, NKAPD1, PATE1, CASP5, ROBO4, SCN3B, SORL1, OR6T1, HEPACAM, OR8B8, SIK2, HSPA8, ZBTB16, C1QTNF5, TBCEL, TMEM25, HYOU1, PANX3, OR10G8, CASP1, AASDHPPT, TEX12, FOXRED1, NHERF4, ESAM, UBE4A, TMPRSS5, ATP5MG, ACAT1, OR8D1, RBM7, SLN, NNMT, FEZ1, MFRP, PAFAH1B2, FYRD1, CEP164, RPS25, ANKK1, FXYD2, OR8B4, PPP2R1B, TRAPPC4, C2CD2L, OR4D5, CLDN25, ARHGEF12, PKNOX2, ACRV1, CRTAM, SIDT2, OR8B3, BACE1, FDXACB1, HINFP, EI24, OR10G4, NRGN, CARD18, SIAE, FOXR1, OR8A1, TMEM218, APOA1, VWA5A, IL10RA, PTS, BUD13, APOA5, ST3GAL4, OR6M1, POU2AF1, OR8G1, CLMP, USP28, OR10G7, TTC12, ZNF202, KIRREL3, IL18, CBL, JHY, CCDC15, TREH, THY1, SDHD, VSIG2, NXPE4, ROBO3, CD3D, ZW10, OAF, BCL9L, HSPB2, ALG9, POGLUT3, CXCR5, DLAT, PATE4, OR8B2, ETS1, SLC35F2, SLC37A4, HOATZ, ELMOD1, PIH1D2, REXO2, SIK3, NECTIN1, C11orf52, DIXDC1, HTR3B, POU2AF2, ALKBH8, DCPS, TECTA, RNF214, BLID, USP2, OR10S1, NCAM1, RPUSD4, TMEM225, ZPR1, CADM1, SCN4B, DDX6, DSCAML1, SCN2B, OR8G5, CD3G, FXYD6-FXYD2, STT3A

Column: 41467_2021_22478_MOESM11_ESM.xlsx-Del_Caucasian-TCGA-Unnamed_18
Caption: by DNA copy-number alterations at focal level were the amplifications of ERBB2 (17q17q12), WHSC1L1 (**8**)  Supplementary Data 8
Genes (133): MIER3, PLPP1, DHX29, IL6ST, ARL15, GTF2H2C_2, NLN, F2RL1, GAPT, CDC20B, MARVELD2, MAP1B, ADAMTS6, F2R, ELOVL7, ESM1, NSA2, S100Z, CRHBP, BTF3, CENPK, PLK2, POC5, SERF1B, OCLN, TRIM23, MCCC2, PELO, NDUFS4, MOCS2, RGS7BP, SREK1, GTF2H2, TAF9, BHMT, ANKRD55, PDE4D, CCNO, OTP, ANKRA2, ARSB, GPX8, JMY, DIMT1, BDP1, TBCA, TENT2, RAD17, PIK3R1, F2RL2, PDE8B, ZBED3, SNX18, ITGA1, DMGDH, SLC30A5, SLC38A9, RNF180, MRPS27, TNPO1, ANKRD31, TRAPPC13, SV2C, CWC27, LHFPL2, RAB3C, ENC1, IQGAP2, UTP15, TMEM174, SMIM15, KIF2A, PTCD2, AP3B1, SCAMP1, CARTPT, SHISAL2B, WDR41, DDX4, HEXB, SERF1A, ZNF366, HOMER1, CMYA5, ERBIN, FCHO2, HSPB3, SGTB, MTREX, SREK1IP1, DEPDC1B, CENPH, ARHGEF28, SMN2, KGD4, SETD9, FAM169A, CD180, AGGF1, HMGCR, GTF2H2C, GCNT4, CCDC125, IPO11, GZMK, PARP8, IL31RA, NAIP, CERT1, BHMT2, ITGA2, ZSWIM6, NDUFAF2, LRRC70, ACTBL2, GPBP1, GFM2, CDK7, FOXD1, MCIDAS, CCNB1, PPWD1, ERCC8, HTR1A, MAST4, TMEM171, EMB, MAP3K1, FST, SMN1, ISL1, GZMA, POLK

Column: 41467_2021_22478_MOESM11_ESM.xlsx-Del_Caucasian-TCGA-Unnamed_19
Caption: by DNA copy-number alterations at focal level were the amplifications of ERBB2 (17q17q12), WHSC1L1 (**8**)  Supplementary Data 8
Genes (128): INPP5A, PRLHR, FAM24B, CLRN3, TUBGCP2, FAM204A, CACUL1, SPRN, VAX1, ABLIM1, C10orf120, VWA2, ABRAXAS2, TRUB1, PRAP1, EMX2, CUZD1, CASP7, NANOS1, RAB11FIP2, NSMCE4A, FHIP2A, WDR11, TCERG1L, PNLIP, PNLIPRP3, GFRA1, NPS, ZRANB1, NRAP, FANK1, NHLRC2, EDRF1, ARMS2, BUB3, GLRX3, TCF7L2, GRK5, RGS10, DHX32, VENTX, LHPP, STK32C, PLPP4, NKX6-2, PAOX, KCNK18, ADRB1, TDRD1, AFAP1L2, PRDX3, BTBD16, FGFR2, TIAL1, C10orf90, FAM24A, ATE1, CYP2E1, ADAM12, HMX2, FUOM, BNIP3, HABP2, BCCIP, ACADSB, CPXM2, DPYSL4, EIF3A, FRG2B, JAKMIP3, HMX3, GPR26, FAM53B, PWWP2B, EEF1AKMT2, FOXI2, PTPRE, PPP2R2D, PLEKHA1, ZNF511, ECHS1, INSYN2A, DCLRE1A, SFXN4, DMBT1, NKX1-2, CALY, CHST15, KNDC1, PNLIPRP1, UROS, MCMBP, UTF1, PSTK, TEX36, PDZD8, SEC23IP, SYCE1, ENO4, HSPA12A, SHTN1, PLEKHS1, MTG1, DOCK1, MMP21, DENND10, INPP5F, TACC2, SPMIP5, MKI67, CCDC172, IKZF5, C10orf88, CCDC186, PNLIPRP2, ADGRA1, BAG3, OAT, DUX4, ATRNL1, CTBP2, ADAM8, CFAP46, LRRC27, EBF3, SLC18A2, MGMT, HTRA1

Column: 41467_2021_22478_MOESM11_ESM.xlsx-Del_Caucasian-TCGA-Unnamed_21
Caption: by DNA copy-number alterations at focal level were the amplifications of ERBB2 (17q17q12), WHSC1L1 (**8**)  Supplementary Data 8
Genes (175): GOLGA3, PGAM5, HPD, RIMBP2, RPL6, MYL2, TPCN1, CABP1, PITPNM2, EIF2B1, ZNF10, SH2B3, NOC4L, ZNF268, CCDC63, P2RX2, CCDC60, RAN, SRSF9, MLXIP, ZNF26, PIWIL1, SIRT4, KNTC1, SUDS3, SCARB1, ORAI1, SFSWAP, PLBD2, RNFT2, UBC, PXN, HCAR3, B3GNT4, TMEM132C, GLT1D1, FBXW8, CUX2, RPH3A, CAMKK2, TMED2, UNC119B, RITA1, AACS, RILPL1, OGFOD2, LHX5, OAS2, RBM19, RSRC2, HCAR2, GCN1, DNAH10, MLEC, DDX55, COX6A1, HIP1R, GALNT9, ACADS, RNF10, ACAD10, FBXO21, KDM2B, ANKLE2, ABCB9, TBX3, TMEM116, SDSL, SLC15A4, TMEM132D, MORN3, TMEM120B, CDK2AP1, CFAP251, DDX54, FBRSL1, ERP29, DENR, GATC, MTRFR, C12orf43, PLA2G1B, SRRM4, MPHOSPH9, RAB35, HSPB8, SDS, BRI3BP, POP5, TESC, OAS3, PXMP2, COQ5, DHX37, TAOK3, RHOF, RFC5, STX2, GTF2H3, RPLP0, SLC8B1, SNRNP35, TRIAP1, SETD1B, CFAP73, MAP1LC3B2, BCL7A, ADGRD1, SPPL3, MED13L, WSB2, CCDC62, CIT, RFLNA, EP400, OASL, ZNF664, NOS1, TMEM132B, SBNO1, VPS37B, ZNF84, TRAFD1, BICDL1, ATXN2, VPS33A, P2RX7, ATP6V0A2, HNF1A, NAA25, KSR2, PRKAB1, OAS1, RILPL2, P2RX4, MMP17, CLIP1, RNF34, HECTD4, NCOR2, DDX51, ANAPC5, TCTN2, PUS1, DYNLL1, FZD10, PEBP1, TMEM233, POLE, RASAL1, MAPKAPK5, DIABLO, ARL6IP4, ZNF605, TBX5, BRAP, KMT5A, ZNF140, HRK, ZCCHC8, CCDC92, DRC10, PTPN11, PSMD9, VSIG10, PHETA1, HCAR1, LRRC43, SPRING1, MSI1, CHFR, DTX1, ALDH2, IL31, ULK1

Column: 41467_2021_22478_MOESM11_ESM.xlsx-Del_Caucasian-TCGA-Unnamed_22
Caption: by DNA copy-number alterations at focal level were the amplifications of ERBB2 (17q17q12), WHSC1L1 (**8**)  Supplementary Data 8
Genes (229): DIO2, TTLL5, ZC2HC1C, TSHR, NEK9, LRRC74A, CCDC196, SPTB, C14orf132, LTBP2, SNW1, IFI27L2, LGMN, SLIRP, CCDC88C, AKAP5, MTHFD1, CCDC197, PTGR2, ZFYVE1, PLEKHH1, MED6, SAMD15, EFCAB11, SPTLC2, FBLN5, SERPINA3, VRTN, ISCA2, ACYP1, ZBTB1, CPSF2, TCL1B, SYNJ2BP-COX16, GOLGA5, ALKBH1, SLC10A1, FAM161B, GPHB5, AREL1, DDX24, GPX2, ZFYVE26, GPR65, SETD3, PIGH, CATSPERB, FLRT2, TTC8, HHIPL1, ADAM20, PPP4R4, GSKIP, SLC24A4, NOXRED1, PLEK2, CEP128, FCF1, LIN52, MLH3, PRIMA1, IFI27, MAP3K9, GTF2A1, EML1, AK7, PLEKHG3, HSPA2, ENTPD5, COX16, DGLUCY, TMEM63C, ATG2B, ARG2, SYNJ2BP, PPP4R3A, DCAF4, CHURC1, ACOT1, TMED10, ACOT6, KCNK13, SEL1L, IFI27L1, SRSF5, EIF2S1, ANGEL1, FUT8, SYNE2, RIN3, SERPINA4, EML5, ADAM21, BDKRB2, DLST, GALNT16, SERPINA12, POMT2, SYNE3, PAPLN, PLEKHD1, ESR2, CCNK, AHSA1, TGFB3, VRK1, TTC9, PAPOLA, FNTB, SLC39A9, ITPK1, SIPA1L1, GPHN, GALC, SGPP1, SERPINA9, CIPC, CCDC177, TRIP11, RGS6, SERPINA5, EIF2B2, SMOC1, CHURC1-FNTB, ACTN1, BBOF1, LYSET, COX8C, PPP1R36, RHOJ, ZC3H14, SPATA7, EXD2, ZBTB25, RAB15, ATP6V1D, ZNF410, DNAL1, FOXN3, TMEM229B, RDH12, NUMB, CYP46A1, NPC2, UNC79, CCDC85C, GPR68, FAM181A, PSEN1, IFT43, VTI1B, BDKRB1, GSC, RBM25, DICER1, DPF3, PPP2R5E, SUSD6, ABCD4, GPATCH2L, COQ6, ERH, NRDE2, HEATR4, YLPM1, PCNX1, ADCK1, DCAF5, ASB2, ATXN3, TCL1A, PALS1, PTPN21, FLVCR2, IRF2BPL, ESRRB, CLMN, SLC8A3, RPS6KA5, ISM2, MOAP1, STON2, PNMA1, SERPINA6, NGB, ZDHHC22, NRXN3, BTBD7, KCNK10, FOS, TTC7B, PGF, SERPINA10, ZFP36L1, RPS6KL1, RDH11, VASH1, JDP2, UBR7, KCNH5, MAX, ALDH6A1, SYNDIG1L, ACOT4, GSTZ1, OTUB2, ERG28, CHGA, SERPINA11, TC2N, ACOT2, GLRX5, RAD51B, TMED8, VIPAS39, RIOX1, PSMC1, BATF, WDR89, TDP1, SERPINA1, NDUFB1, BCL11B, VSX2, CALM1, GARIN2, MIDEAS, GON7, PROX2

Column: 41467_2021_22478_MOESM11_ESM.xlsx-Del_Caucasian-TCGA-Unnamed_23
Caption: by DNA copy-number alterations at focal level were the amplifications of ERBB2 (17q17q12), WHSC1L1 (**8**)  Supplementary Data 8
Genes (185): CNN3, LRRC8B, NBPF4, GNG5, VAV3, C1orf146, CCDC18, GSTM2, OVGP1, AMY2A, AGL, WDR77, TLCD4, CHIA, RTCA, MYBPHL, EEIG2, SAMD13, BCL10, MCOLN2, ZNF644, KCNA2, F3, HENMT1, C1orf162, AKNAD1, DPH5, CDC14A, GBP7, CTBS, DBT, ATXN7L2, CDC7, EXTL2, GBP6, DIPK1A, ALG14, WNT2B, PTBP2, ADORA3, ALX3, GFI1, KCNA3, NBPF6, ABCD3, PRMT6, CSF1, C1orf52, PLPPR5, LRIF1, FNDC7, LRRC39, GLMN, EVI5, GBP3, PHTF1, CLCA1, SLC71A1, PROK1, ATP5PB, SLC16A4, RPF1, MCOLN3, AMY2B, AHCYL1, RSBN1, BTBD8, LRRC8C, CHI3L2, BRDT, SORT1, MTF2, GBP2, CIMAP3, LMO4, LRIG2, AMY1C, DNAI3, AMPD2, MOV10, COL11A1, DRAM2, TLCD4-RWDD3, SLC30A7, NTNG1, ODF2L, AMY1B, GPSM2, RNPC3, GBP5, CLCA4, GPR61, SLC25A24, SLC6A17, RWDD3, ZNF326, GNAI3, VCAM1, GPR88, RPAP2, RPL5, GNAT2, GCLM, HS2ST1, EPHX4, SYPL2, PSRC1, SNX7, ST7L, SH3GLB1, BARHL2, LPAR3, GSTM5, SASS6, DDX20, SSX2IP, LRRC8D, PKN2, KCNC4, SLC35A3, KCNA10, UBL4B, ZNHIT6, PALMD, WDR47, DENND2D, SYDE2, CEPT1, CELSR2, CAPZA1, SLC16A1, PSMA5, FNBP1L, GSTM4, AMIGO1, COL24A1, RBM15, PRPF38B, CLCC1, PLPPR4, DR1, MAGI3, RBMXL1, TGFBR3, DDAH1, TAF13, PRKACB, LAMTOR5, GBP4, S1PR1, GBP1, TRMT13, ABCA4, KCND3, GSTM1, DNASE2B, ELAPOR1, CLCA2, ARHGAP29, CYB561D1, AMY1A, TMED5, OLFM3, RHOC, CD53, CTTNBP2NL, GTF2B, TMEM167B, HFM1, DNTTIP2, CCN1, GSTM3, KYAT3, TAFA3, EPS8L3, RAP1A, SLC44A3, CFAP276, PPM1J, FRRS1, BCAR3, STXBP3, INKA2, STRIP1, DPYD

Column: 41467_2021_22478_MOESM11_ESM.xlsx-Del_Caucasian-TCGA-Unnamed_25
Caption: by DNA copy-number alterations at focal level were the amplifications of ERBB2 (17q17q12), WHSC1L1 (**8**)  Supplementary Data 8
Genes (87): PLCB3, NAALADL1, SYVN1, KCNK7, SIPA1, TIGD3, BATF2, ARL2, NAA40, OVOL1, COX8A, CDC42BPG, VEGFB, SNX32, PPP2R5B, BAD, SLC22A11, DPF2, SPINDOC, MRPL49, FERMT3, TRPT1, PYGM, GPHA2, CAPN1, FRMD8, CCDC88B, RELA, FAU, MAP3K11, MAP4K2, RCOR2, FLRT1, CFL1, ESRRA, DNAJC4, SCYL1, FIBP, FKBP2, ZFPL1, ZNRD2, CDCA5, PPP1R14B, MARK2, MAJIN, TM7SF2, ATG2A, CATSPERZ, PRDX5, CDC42EP2, FOSL1, RPS6KA4, STIP1, PLAAT3, POLA2, ZNHIT2, LTBP3, MUS81, TRMT112, SNX15, RNASEH2C, ATL3, ZFTA, EFEMP2, SPDYC, GPR137, PLAAT2, NUDT22, KCNK4, SLC22A12, FAM89B, EHD1, MEN1, SAC3D1, CTSW, RTN3, NRXN2, EHBP1L1, SLC25A45, OTUB1, KAT5, PCNX3, CCDC85B, SF1, PLAAT4, MACROD1, RASGRP2

Column: 41467_2021_22478_MOESM11_ESM.xlsx-Del_Caucasian-TCGA-Unnamed_26
Caption: by DNA copy-number alterations at focal level were the amplifications of ERBB2 (17q17q12), WHSC1L1 (**8**)  Supplementary Data 8
Genes (12): B3GAT1, VPS26B, GLB1L2, NCAPD3, NTM, IGSF9B, ACAD8, JAM3, SPATA19, OPCML, GLB1L3, THYN1

Column: 41467_2021_22478_MOESM11_ESM.xlsx-Del_Caucasian-TCGA-Unnamed_27
Caption: by DNA copy-number alterations at focal level were the amplifications of ERBB2 (17q17q12), WHSC1L1 (**8**)  Supplementary Data 8
Genes (31): DIPK1C, SALL3, ZNF516, CYB5A, ADNP2, GALR1, NETO1, CD226, PARD6G, KCNG2, MBP, C18orf63, PTGR3, TIMM21, NFATC1, SMIM21, RBFA, ZNF407, TXNL4A, ZNF236, TSHZ1, ATP9B, SLC66A2, FBXO15, RTTN, CTDP1, CNDP2, HSBP1L1, CBLN2, CNDP1, SOCS6

Column: 41467_2021_22478_MOESM11_ESM.xlsx-Del_Caucasian-TCGA-Unnamed_29
Caption: by DNA copy-number alterations at focal level were the amplifications of ERBB2 (17q17q12), WHSC1L1 (**8**)  Supplementary Data 8
Genes (71): CRX, PGLYRP1, FBXO46, CCDC61, SIX5, CKM, MYPOP, DMWD, FOSB, ERCC2, IGFL2, IGFL4, SYMPK, ZC3H4, PNMA8B, FOXA3, NOVA2, IGFL3, DACT3, KLC3, EML2, GNG8, NOP53, SLC8A2, SULT2A1, HIF3A, IRF2BP1, C5AR1, CCDC9, PTGIR, PPM1N, SLC1A5, RTN2, TMEM160, PRKD2, QPCTL, PNMA8A, PPP5C, ZNF541, RSPH6A, POLR1G, KPTN, GPR4, BSPH1, SAE1, FKRP, GIPR, PPP1R13L, C5AR2, VASP, MEIS3, NPAS1, DHX34, ERCC1, BBC3, INAFM1, SNRPD2, NANOS2, STRN4, SELENOW, OPA3, ARHGAP35, NAPA, DMPK, BICRA, IGFL1, AP2S1, EHD2, CALM3, TPRX1, CCDC8

Column: 41467_2021_22478_MOESM11_ESM.xlsx-Del_Caucasian-TCGA-Unnamed_31
Caption: by DNA copy-number alterations at focal level were the amplifications of ERBB2 (17q17q12), WHSC1L1 (**8**)  Supplementary Data 8
Genes (9): WDR45B, ZNF750, FOXK2, TBCD, FN3KRP, METRNL, FN3K, RAB40B, QTGAL

Column: 41467_2021_22478_MOESM11_ESM.xlsx-Del_Caucasian-TCGA-Unnamed_33
Caption: by DNA copy-number alterations at focal level were the amplifications of ERBB2 (17q17q12), WHSC1L1 (**8**)  Supplementary Data 8
Genes (33): SNX8, PDGFA, CHST12, TTYH3, MICALL2, GNA12, FAM20C, GET4, MAFK, CHLSN, INTS1, MAD1L1, BRAT1, TMEM184A, IQCE, PRKAR1B, ADAP1, CARD11, LFNG, CYP2W1, ZFAND2A, GPER1, COX19, NUDT1, PSMG3, AMZ1, MRM2, GPR146, DNAAF5, UNCX, ELFN1, EIF3B, SUN1

Column: 41467_2021_22478_MOESM11_ESM.xlsx-Del_Caucasian-TCGA-Unnamed_34
Caption: by DNA copy-number alterations at focal level were the amplifications of ERBB2 (17q17q12), WHSC1L1 (**8**)  Supplementary Data 8
Genes (163): HTR1B, EYS, IMPG1, PHF3, PREP, PNISR, C6orf163, CGAS, SNX3, OGFRL1, GJB7, CCNC, DOP1A, ARMC2, PRDM1, NT5E, B3GAT2, LAMA4, MTRES1, HDAC2, SESN1, NDUFAF4, SNAP91, LGSN, ORC3, COL12A1, PM20D2, MARCKS, HTR1E, FUT9, MANEA, ASCC3, CYB5R4, PPIL6, ADGRB3, MAP3K7, PRSS35, RTN4IP1, HACE1, AFG1L, CEP57L1, PGM3, SMAP1, RIPPLY2, FAXC, CEP162, GABRR1, RFPL4B, CFAP206, MRAP2, TTK, BEND3, RIMS1, ELOVL4, SLC60A2, KHDC3L, PRDM13, QRSL1, EEF1A1, KCNQ5, GTF3C6, CASP8AP2, SMPD2, BACH2, KHDC1L, SMIM8, SRSF12, SYNCRIP, SPACA1, TUBE1, ATG5, GPR6, FBXL4, SLC22A16, LIN28B, FAM135A, GPR63, FAM229B, GABRR2, CDK19, OSTM1, UFL1, DDX43, FIG4, GJA10, LCA5, KLHL32, AK9, MYO6, POPDC3, POPDC1, TENT5A, SLC35A1, HMGN3, IRAK1BP1, SENP6, RPF2, ME1, FHL5, HS3ST5, SDHAF4, CD164, TBX18, NR2E1, CGA, ANKRD6, WASF1, AKIRIN2, ZBTB24, BCKDHB, FOXO3, IBTK, COQ3, RRAGD, REV3L, MMS22L, CDC50A, RWDD2A, RARS2, MICAL1, DPPA5, TRAF3IP2, SIM1, AMD1, SNX14, KHDRBS2, MTO1, COL9A1, KHDC1, COX7A2, CNR1, COL19A1, UBE3D, PNRC1, SLC16A10, FYN, LMBRD1, EPHA7, PDSS2, RNGTT, MCHR2, OOEP, CDC40, METTL24, TPBG, GRIK2, FILIP1, POU3F2, SEC63, SOBP, MDN1, LYRM2, PTP4A1, CCN6, SH3BGRL2, SCML4, PHIP, UBE2J1, ZNF292, USP45, DDO, CD109, SLC17A5

Column: 41467_2021_22478_MOESM11_ESM.xlsx-Del_Caucasian-TCGA-Unnamed_35
Caption: by DNA copy-number alterations at focal level were the amplifications of ERBB2 (17q17q12), WHSC1L1 (**8**)  Supplementary Data 8
Genes (116): FBXW5, DPH7, TMEM250, CACFD1, CAMSAP1, ENTPD8, CARD9, FCN1, STPG3, NPDC1, GBGT1, MYMK, MAMDC4, LCN12, SURF1, EXD3, ABO, SLC34A3, RABL6, MRPL41, FCN2, SURF6, TOR4A, TMEM141, RXRA, SNAPC4, SARDH, CYSRT1, MRPS2, GRIN1, GPSM1, NSMF, DIPK1B, ADAMTS13, NRARP, CLIC3, LHX3, NOTCH1, CIMIP2A, SEC16A, NOXA1, PAXX, SLC2A6, MAN1B1, CACNA1B, MED22, VAV2, BRD3OS, STKLD1, WDR5, LCN15, LCN10, RNF224, PIERCE1, AJM1, PNPLA7, PTGDS, DNLZ, FAM163B, SSNA1, ENTPD2, GLT6D1, OBP2A, NACC2, ABCA2, PPP1R26, UAP1L1, LCN1, ADAMTSL2, TSC1, SAPCD2, REXO4, TMEM203, NELFB, FUT7, EDF1, TPRN, OBP2B, SOHLH1, QSOX2, ZMYND19, CCDC183, COL5A1, AGPAT2, LCNL1, BRD3, TRAF2, INPP5E, LCN9, LCN6, DPP7, GFI1B, RNF208, UBAC1, ANAPC2, SURF4, NDOR1, SURF2, EGFL7, ARRDC1, KCNT1, RALGDS, EHMT1, ENTR1, LCN8, TUBB4B, OLFM1, PMPCA, PAEP, GTF3C5, RPL7A, CEL, DBH, PHPT1, C8G, LRRC26

Column: 41467_2021_22478_MOESM11_ESM.xlsx-Del_Caucasian-TCGA-Unnamed_39
Caption: by DNA copy-number alterations at focal level were the amplifications of ERBB2 (17q17q12), WHSC1L1 (**8**)  Supplementary Data 8
Genes (79): MSANTD1, NSD2, ZNF721, CPLX1, HTT, ASPNAT, NSG1, MRFAP1L1, RNF4, SLC75A1, NELFA, HAUS3, ADRA2C, PSAPL1, STK32B, OTOP1, SLBP, NICOL1, CRMP1, SPON2, EVC2, S100P, TNIP2, FAM193A, DGKQ, GRK4, ZFYVE28, CYTL1, FAM53A, PCGF3, ZNF595, SLC49A3, NOP14, ADD1, MYL5, GAK, ATP5ME, MAN2B2, LRPAP1, FGFRL1, TACC3, RNF212, RGS12, LYAR, EVC, SORCS2, TADA2B, KIAA0232, PPP2R2C, POLN, CTBP1, WFS1, DOK7, TBC1D14, ZNF141, SLC26A1, FGFR3, GRPEL1, TMEM175, ZNF732, ZBTB49, BLOC1S4, MSX1, SH3BP2, PDE6B, CFAP184, UVSSA, JAKMIP1, ZNF718, IDUA, MXD4, TMEM128, PIGG, HGFAC, STX18, LETM1, MRFAP1, TMEM129, MAEA
